Paper: PMC12339985
Gene lists read by software from the paper's tables and supplementary files (Rummagene). Names were converted to human gene symbols, whatever the organism studied; row order is not kept.

Column: 41598_2025_15038_MOESM5_ESM.xlsx-Sheet1-Node2
Genes (14): AHRR, AHR, NCOA2, NCOA3, NCOA1, NRIP1, ESR1, EP300, ARNT, HSP90AA1, CTNNB1, AR, HSP90AB1, ESR2

Column: 41598_2025_15038_MOESM5_ESM.xlsx-Sheet1-Node4
Genes (20): AHR, H2AC20, NRIP1, HEATR6, ARNT, HDAC7, EZH2, BRCA1, E2F1, CTNNB1, FOXA1, HIF1A, ESR2, H2AB1, ESR1, CCND1, ETV1, CREBBP, EP300, NCOA3

Column: 41598_2025_15038_MOESM5_ESM.xlsx-Sheet1-Node6
Genes (20): NCOA1, NCOR1, KAT5, PKN1, NCOA2, KAT2B, KDM1A, MDM2, PGR, NCOA4, KLK3, HNF4A, HSP90AA1, MAGEA11, HSP90AB1, NR3C1, NKX3-1, NRIP1, KLK2, NCOA3

Column: 41598_2025_15038_MOESM5_ESM.xlsx-Sheet1-Node8
Genes (20): AR, TNK2, ESR2, HSP90AA1, SP1, AHRR, CTNNB1, HIF1A, HNF4A, BRCA1, UBE3A, ESR1, MDM2, RNF14, PPARG, EP300, HSP90AB1, NCOA1, CREBBP, AHR
